Paper: PMC6854706
Gene lists read by software from the paper's tables and supplementary files (Rummagene). Names were converted to human gene symbols, whatever the organism studied; row order is not kept.

Column: 40425_2019_Article_752.nxml--No_of_NPC_Patients_with_Expression_Above_the_Cutoff_Value
Caption: Representative images of immunohistochemical staining for the 9 immune checkpoints consistent with **1**  Expression levels of 13 features regarding 9 immune checkpoint markers in nasopharyngeal carcinomaMarkerTAIC expressionPD-L1B7-H3B7-H4IDO-1LAG3VISTATIM3ICOSOX40TC expression
Genes (9): HAVCR2 VTCN1 VSIR LAG3 IDO1 CD276 TNFRSF4 CD274 ICOS
